Gene lists read by software from the paper's tables and supplementary files (Rummagene). Names were converted to human gene symbols, whatever the organism studied; row order is not kept.

Genes (558): CSF2, BCL2L11, CXCR3, CD24, CD5, CCL7, LILRA5, NOD2, TNFSF12, CCL18, ITGAM, CCR7, CD209, CTSC, KLRF2, TNF, DEFB4A, HLA-DMB, THY1, GZMK, CUL9, CHUK, S1PR1, IL11RA, SLAMF7, PTGER4, PYCARD, IL4, IDO1, LCK, IL18, PRDM1, IFNB1, HLA-DRB3, CD1A, CTNNB1, EGR2, CSF1, IL9, PLAUR, CD81, BID, CD86, IL21R, IFITM1, RORC, PLA2G2E, IL23R, IFIH1, CLEC4A, IL27, CCL8, HRAS, IL12B, CXCL11, TLR9, ITGB1, CYBB, IL23A, CEACAM6, KIR3DL1, BCL6, MYD88, SLC2A1, TGFBR2, ICAM3, PLAAT4, C1QBP, CFD, LAMP3, EGR1, CXCL1, GP1BB, LILRA3, CXCL13, NFATC3, IL33R, FCER1A, LILRA4, IL2, TNFSF15, MARCO, CFI, PDCD1, SKI, CCL26, HLA-DRA, CD7, HLA-DPA1, TBX21, TNFRSF10C, CXCR1, LCP2, PDCD1LG2, IL13RA1, CD79B, AICDA, IL15, CCL22, KLRC2, XBP1, FOXP3, FN1, ATM, CD55, TBK1, CCL20, ICOSLG, IFNGR1, ARG1, C8A, CD22, CD28, IL6, BST2, ITGB2, PSMC2, ZAP70, ENTPD1, GPR183, TAPBP, CD160, STAT4, TOLLIP, IFNA2, IL2RG, C5, HLA-DOB, DEFB1, HLA-A, CD83, CXCR6, MBP, TLR4, GBP1, TRAF4, CD8B, LEF1, TP53, KLRB1, CXCL10, IL17F, TGFBR1, FCGRT, IRAK2, TICAM1, PSMB10, STING1, TNFRSF13B, CCL4, TNFSF11, LILRB5, SELPLG, IL22RA2, CXCL2, ITGA4, CD8A, ICAM1, CCR1, IL19, IL1RAP, CCR8, IFNAR1, XCL1, IRF4, CRADD, TNFAIP6, AHR, CTSG, DEFB103B, TRAF2, TLR7, ICAM2, XCR1, PLA2G2A, TFRC, TAP2, IL1RN, ITGAE, CD3E, CASP2, LGALS3, PPARG, IL1R2, CLEC5A, PDGFB, IL32, ELP1, TNFSF13B, IL10RA, IKZF3, CASP8, IKBKG, TRAF5, BST1, CD27, ITGA2B, IL12RB1, LITAF, CX3CR1, TNFRSF8, CFP, CDKN1A, SYK, LTB4R2, IGF2R, IRF5, IL18RAP, IKBKE, EDNRB, CD74, CD80, TNFSF8, CCL19, ITGA6, SLAMF6, TNFSF10, IRGM, IL10, IRF7, NCAM1, CISH, PDGFRB, B3GAT1, LIF, FCAR, CDH5, BCAP31, TYK2, POU2F2, TGFBI, NCF4, FKBP5, STAT5A, CD4, LTBR, DEFB103A, TNFRSF17, KLRD1, ATG16L1, IL1A, TNFRSF14, HLA-C, NFKBIZ, LILRA6, PSMB8, CASP1, EOMES, CD164, BATF3, C8B, IFNAR2, CXCR2, IFI16, IL4R, PSMD7, CD9, FYN, NOS2, HLA-DQB1, CD40LG, CFH, IRF3, CCL13, C4BPA, ZEB1, ITGAX, HLA-DQA1, CD1D, IRAK4, CLEC4E, PRKCD, PML, TIGIT, CD82, KLRC1, C1QB, IL17A, B2M, RELB, KCNJ2, S100A9, EBI3, IRAK1, PSMB5, TIRAP, CD46, TLR5, CLEC6A, TAL1, CD36, CXCR4, CCL2, PIGR, MASP1, TNFSF4, NFATC2, IL1R1, IKBKB, HFE, CD6, CCL24, KLRC4, IL7R, MCL1, IL26, ILF3, SIGIRR, ITGAL, CXCL12, SELL, PAX5, KIT, CR1, CCL3, CCL23, CLU, LAIR1, TNFRSF4, IL12A, DPP4, CIITA, IL2RB, STAT6, C6, MAP4K1, FAS, JAK1, BAX, JAK2, PLAU, MAP4K2, C9, STAT3, CEACAM1, IL20, GPI, PECAM1, RAG2, POLR1G, IL16, ITLN2, RAG1, TNFRSF11A, CCL11, CSF3R, ATG12, IL22, NT5E, CD48, CCL16, TAGAP, CD19, IL6ST, CARD9, MSR1, KLRC3, TLR1, IL18R1, NFKB2, CCND3, IL5, IFNG, PTGS2, PTPN2, IKZF2, ICOS, CD2, CD44, BCL3, C1R, UBE2L3, CD274, GZMB, KIR3DL3, GZMA, ATG5, IL13, BATF, RELA, SPP1, HLA-DPB1, MS4A1, C8G, C1QA, CD53, IL7, IFI35, LTF, MAF, IFIT2, CFB, TNFRSF13C, IL1B, ATG7, HLA-DMA, SERPING1, IRAK3, LILRB3, CD163, ARHGDIB, CCL5, MIF, TAP1, CD58, CD40, CD3D, GNLY, FCGR2B, IL2RA, SH2D1A, FCGR2A, SMAD3, CD59, IRF1, C3, ITLN1, GATA3, SRC, CEBPB, NFIL3, CD276, HLA-DRB1, TLR8, DUSP4, CXCL9, MALT1, CEACAM8, MBL2, RUNX1, TNFAIP3, CD247, BLNK, MR1, TRAF6, FADD, STAT5B, BTK, RAF1, IL36R, IFNL2, IRF8, MAPKAPK2, LAG3, CCR2, RTRAF, KIR3DL2, PTAFR, CD79A, IL6R, STAT2, NFKB1, NLRP3, CXCL8, CX3CL1, LILRB1, ICAM5, TGFB1, LTB4R, TRAF1, SOCS3, CAMP, MAP4K4, MAPK1, C1S, KLRF1, CCL15, IKZF1, IL21, MME, ETS1, PPBP, MRC1, LILRA1, NFKBIA, CSF2RB, TRAF3, CASP3, CD96, NOD1, HLA-B, LILRB4, VTN, NOTCH2, CMKLR1, IL17B, CD244, CCR6, IFNL1, MX1, KLRK1, CLEC7A, CD99, GFI1, LILRB2, BCL2, PTPN22, LILRA2, BTLA, NCR1, MUC1, VCAM1, CR2, PDCD2, CCRL2, BCL10, TLR2, CSF1R, IL3, GBP5, ADA, APP, TCF4, CCR5, S100A8, STAT1, PTK2, NFATC1, NOTCH1, FCER1G, TCF7, ARG2, PSMB7, ZBTB16, C7, TLR3, ATG10, SELE, MAPK11, CTSS, ICAM4, PSMB9, JAK3, LY96, MASP2, SLAMF1, SOCS1, MAPK14, CD34, AIRE, CASP10, LTA, HAMP, CD14, KLRG1, PTPN6, CD70, ITGA5, KLRG2, CCR10, SMAD5, PRF1, HAVCR2, TNFRSF1B, TNFRSF9, ABCB1, ABL1, C2
Column: 41698_2026_1273_MOESM1_ESM.docx-0-Gene_Name

Paper: PMC12905154
